Paper: PMC13562725
Gene lists read by software from the paper's tables and supplementary files (Rummagene). Names were converted to human gene symbols, whatever the organism studied; row order is not kept.

Column: 41598_2026_58740_MOESM1_ESM.docx-0-Supplementary_Table_1_Primer_sequences_used_for_qPCR_analysis_of_genes_associated_with_muscle_turnover_in_Holstein_dairy_cows
Genes (7): EIF3K, EMD, GAPDH, LRP10, UBA1, UBE2G1, UBE2G2
